Paper: PMC12361344
Source: Rummagene, which extracts columns of genes from supplementary tables. Genes are given as human symbols even where the study used another organism, and not in the table's order.

Column: 125_2025_6457_MOESM1_ESM.pdf-10-Gene_name
Genes (10): SOD2, MAFA, NKX6-1, GLP1R, DDIT3, NEUROD1, TXNIP, ATF3, BMP5, INS
